Paper: PMC4899892 (part 2 of 2)
Source: Rummagene, which extracts columns of genes from supplementary tables. Genes are given as human symbols even where the study used another organism, and not in the table's order.

Column: 12864_2016_2749_MOESM3_ESM.xlsx-mcf7_cnvs-Stable_id
Genes (495): PROSER1 DMRTC2 IRAG1 PDZRN3 PTPRO ANXA5 PPA1 ADCYAP1R1 RAD52 TXNDC16 KCNT1 APBA2 ZNF384 FARSB ATG5 DOP1B SAMHD1 POMZP3 RNASEH2B ACSL5 SLC25A40 CCDC82 MYLK4 SPATA18 TMEM230 H2AZ2 IDE CDYL ATRX FA2H RSBN1L RPS6KA2 OSCP1 ZAN ANKRD6 NCAPG UBQLN1 BATF2 SLC25A13 CLPX SHROOM3 LIPJ ZNF804B DYNC1I1 PIWIL3 PTCD1 EVC2 NSUN2 DCAF1 OTOR RASGRF1 DOK5 CLIP2 HCK COL19A1 CRTC3 GK RSPH10B SNX32 PTPRK TYW1 KDM2A AKAP9 LARP6 ROBO4 ORC5 PPP4R4 FBXO9 SPDYE12 ZDHHC16 SEMA3D TM2D3 BTNL3 RIN2 ODR4 CRTC1 AKIP1 AP4M1 GNAI1 LY6G6F GRM3 HSD17B7 CEP128 DNAJC2 PLEKHA6 IQGAP2 CDS2 CACNA2D1 REXO4 ASXL2 SLC7A9 COXFA4L3 BIRC2 PKHD1 CARD8 ATP6V0E1 SLC44A2 SLC18A2 VWA8 CARMIL1 ANGPTL5 NBPF1 ATP5MF-PTCD1 STK33 ARIH2 RSU1 CCDC146 VPS26C ZZEF1 SPATA22 BRME1 ANXA3 ELK3 RASA4B AGPAT3 CERS4 CORIN SAMD15 POF1B TMEM243 TRRAP LIMK1 ZNHIT1 SNRNP200 CSTF3 NAPG RUVBL2 COX7A1 RPS6KA4 REEP5 CEP89 GALNT17 AKT2 SEMA3A ABCA13 SRRM3 COL6A2 BCL9L ABCC1 UBE2J1 ABCB4 TPD52L2 SEC24A ZFYVE26 KCTD3 SORCS1 PRKRIP1 ACTN1 MICU2 APOOL TMEM255A LRBA RP2 SLC1A6 EXOC6 FZD1 ANTXR2 SMOC2 COL24A1 GTPBP10 TCF7L2 CUEDC1 CYP3A7 PPP2R1B EFHC1 CFL1 NTS ZNF114 CCDC42 SRI SIMC1 NRXN3 ATP6V1D MAJIN TRAM2 GUCA1A ARHGEF10 PLCB1 NPIPB5 WDR41 CALN1 CNPY4 PTK2B CYP3A4 WDR77 TTC3 ALG5 MRPL1 ARPC4-TTLL3 DMTF1 SRGAP3 PTPN12 DOCK2 EMC2 HTATIP2 DNAAF9 PYGL EIF4H VPS37B STEAP1 RELN PON2 HUNK SLC6A11 LPIN1 GCH1 TDRD6 GIGYF1 PLA2G4C UTP4 TSPOAP1 E2F4 ARPC1B SLC17A4 MCM7 KTN1 HIP1 ZNF639 CYP51A1 EFNA5 TEP1 LAMA4 NMD3 RPL26L1 SYMPK PLSCR2 SLC35D4 SORCS3 PPP2R3C GPAM RB1 USP25 SUGT1 IL16 SERINC3 NOL8 SMURF1 BUD31 ABCB1 SP140L IL23R SF1 IFT43 TMEM60 MYO5C COL16A1 STYXL1 VPS50 ADAM22 GABARAP SPEG TCERG1L CPED1 MTERF1 SERP1 CBLC RUNDC3B KIT PITPNA MTRF1 IGF2BP3 CKS1B MOB3B AUTS2 ELAPOR2 GLUD1 NAV3 RAB40C WNT3A CREBRF ANAPC4 BMS1 ADGRL1 TULP2 KASH5 SLC6A16 NMT2 LY6G6F-LY6G6D FKBP1A TPMT CUX1 INPP5B SHFL DAPP1 MIS18A MTOR GYS1 VAV2 CNOT6L TEX47 LYG2 NDUFAF7 TTK SANBR CDK14 SMPD4 FN1 MAGI2 DMAC2 LY6G5C GRHL2 XAF1 SBDS NPIPB2 ATP6V0A4 SRP19 LPCAT1 MGAM OSBPL9 PRKG2 RFC1 SNAP91 CROT STXBP5 MPZL3 STAG3 SORBS1 POR CLC GSAP PISD DBF4 TIAM2 CDK5 COL25A1 RNF6 RDX TBK1 ARMH4 CDH23 PLA2G4F NRAP GSK3A PELP1 VWA7 IRF9 MAP3K4 DOCK10 ACADM MTDH RALGPS1 CCM2L C4A NOMO1 HTN1 BTN1A1 SH3BGRL TFPI2 LRP10 UBE3D ESRRG RSPO3 UBR2 CACNA1A PPIE HGF PHTF2 ERGIC1 SMIM7 SULT1B1 CDS1 PXDNL IRAK1BP1 LPA ASPH NUP54 PIH1D1 LAT2 TBCK CPA6 FCSK HLA-DRB5 ARPC4 CLDN12 ABLIM1 ABCC4 SIRPD RCE1 SARS2 TMEM135 PRELID2 ADGRF5 TMEM248 HIF1AN CXCL13 KIF6 DCLRE1C SYCP1 PRKAG2 SEMA3C TECTB JAKMIP3 NTN1 ELN CASP4 CCDC141 IZUMO1 G3BP2 UPK3B MGRN1 PEX1 TFPI CFAP69 ARHGAP15 BOLL TTN DTNA KPNA4 RBM42 NSMAF IFI16 PMPCB SPDYE21 PKN1 CYTH2 PSMA3 SAMD3 MAD1L1 DLG4 VPS36 CILP2 PHF11 RALGAPA1 SLC12A6 SLC45A4 ABHD12B ABCA9 PDCD2L PVR PDS5B CDC25B RAB2A MTMR2 TLK1 GNGT1 SEMA3E EPHA5 USP34 NRXN1 CCT3 SHANK2 MAP4K4 ADD3 RABGGTB AKIRIN1 PLEKHG2 CLASRP CDKL2 MEDAG LYRM2 MTHFD1 GNAT3 PCLO COX7A2 PTK2 FGF9 UBE2A SLC37A1 STEAP2 SMC3 CST2 LRRD1 ATRNL1 NR2F2 TPGS2 ATG14 ZP3 CD36 CADPS SULT2A1 FAM177A1 RICTOR STEAP4 OARD1 COL5A2 SNX19 TSACC RPGR ARHGEF12 TPR XPNPEP1 CTSH RAB41 TNNI3 NCKAP1 SEM1 MYH13 MRPS10 CCDC158 SUZ12 QRICH2 ARHGDIG HECTD1 NOA1 AP3B2

Column: 12864_2016_2749_MOESM3_ESM.xlsx-mcf7_cnvs-HGNC_symbol; 12864_2016_2749_MOESM3_ESM.xlsx-mcf7_cnv_mat-hgnc_symbol
Genes (499): SLC6A11 ESRRG ADGRF5 MRPS10 CYP3A7 GNGT1 PRELID2 NOMO1 FKBP1A GSK3A TFPI2 OSBPL9 MAD1L1 OARD1 GPAM COL5A2 GYS1 PEX1 SPATA18 PKHD1 NMT2 ANTXR2 HGF KTN1 PPP2R1B RNASEH2B CCDC42 AP4M1 SLC44A2 MTERF1 RBM42 USP25 NSMAF CTAGE4 CSTF3 SMPD4 NAV3 G3BP2 OTOR CDH23 SLC25A13 SLC35D4 BMS1 KCNT1 NTN1 FARSB TFPI CTSH SF1 TBCK CREBRF RALGPS1 NBPF1 SHROOM3 ZNHIT1 TMEM230 PHTF2 COL25A1 RFC1 PXDNL CCDC82 CFAP69 SMURF1 CERS4 CPA6 PTK2 TRAM2 NSUN2 IL23R ASXL2 MAP3K4 ALG5 ELN MEDAG ABCC4 ADD3 NBPF10 HTN1 LARP6 MPZL3 RSU1 FAM177A1 LYRM2 PTK2B SMC3 ELAPOR2 GCH1 DOCK10 AKT2 GNAT3 TNNI3 LPCAT1 C4A BIRC2 ATRX RELN CPED1 LY6G5C ABCA13 CDK5 SRRM3 ABCB4 AKAP9 ACSL5 FBXO17 EXOC6 CARD8 SLC25A40 TMEM243 RPS6KA2 ZFYVE26 UTP4 ANXA3 ANAPC4 LPIN1 SLC1A6 VPS36 POR VPS37B KIF6 RAD52 STYXL1 MYH13 PRKG2 TPGS2 HCK TSACC RAB2A SORBS1 SAMHD1 FGF9 BTNL3 PROSER1 SBDS SLC45A4 RASGRF1 VAV2 POMZP3 CACNA1A ORC5 IFT43 RP2 UBE2A TULP2 ZP3 ZNF804B AKIRIN1 NRXN1 RPS6KA4 LRP10 CEP89 C2orf15 PELP1 BATF2 RAB40C SEMA3A CDS2 STXBP5 SNAP91 TCERG1L LAT2 CRTC3 SAMD15 EFHC1 ZNF114 GNAI1 TXNDC16 TRRAP CDC25B DBF4 ZDHHC16 GK UBR2 BUD31 H2AZ2 TSPAN7 MCM7 LYG2 SYCP1 CCDC146 DTNA GSAP PPIE RB1 CYP3A4 CKS1B SUGT1 SORCS3 SMOC2 TPD52L2 TCF7L2 ABCC1 NBPF20 AUTS2 ATP6V0E1 NOL8 DMAC2 DCLRE1C ADAM22 DMRTC2 ARPC1B RSPH10B NRXN3 COX7A2 MTRF1 COXFA4L3 SP140L ANXA5 TM2D3 PPA1 IZUMO1 TTK SULT1B1 CLDN12 EMC2 PSMA3 KIT SPATA22 CACNA2D1 XPNPEP1 CLPX EPHA5 CCDC158 SERP1 ARPC4 NOA1 ABCA9 CDYL ASPH STK33 KPNA4 STEAP1 RSPO3 SNX19 IQGAP2 RDX ERGIC1 MTMR2 SMIM7 ATG5 JAKMIP3 QRICH2 PRKAG2 PDS5B CYTH2 GIGYF1 PLSCR2 GRM3 HECTD1 SLC12A6 TLK1 HTATIP2 CORIN DCAF1 RPGR SLC37A1 HIF1AN CUX1 STAG3 CLIP2 DNAAF9 NDUFAF7 APBA2 WDR77 HSD17B7 DAPP1 CCT3 USP34 REXO4 ARPC4-TTLL3 INPP5B SNX32 ARHGDIG TMEM248 LAMA4 NMD3 DYNC1I1 PLEKHA6 POF1B RALGAPA1 ARHGEF10 TTN NAPG CADPS ABHD12B DNAJC2 HUNK PIH1D1 SLC7A9 CXCL13 GRHL2 NRAP RCE1 PLCB1 AP3B2 PLA2G4F UBE2J1 MOB3B RABGGTB ZNF639 RPL26L1 MAJIN RAB41 SUZ12 BTN1A1 ZAN RUVBL2 MYLK4 IRAK1BP1 ABCB1 VWA7 AGPAT3 TYW1 BCL9L ARMH4 RNF6 CNPY4 RICTOR TEP1 ADCYAP1R1 RIN2 ARHGAP15 ACADM PYGL SORCS1 CDKL2 DOK5 LIMK1 NR2F2 SIMC1 ZNF384 ANGPTL5 PMPCB MIS18A TTC3 GALNT17 RNF31 BOLL MTOR SHFL SANBR PCLO PPP2R3C IL16 GUCA1A SH3BGRL MGRN1 SRI PHF11 TMEM135 PITPNA CD36 VWA8 SNRNP200 CNOT6L FA2H TSPOAP1 AKIP1 GTF2I ATP6V0A4 CEP128 FCSK ATP5MF-PTCD1 CILP2 ANKRD6 SARS2 EFNA5 MYO5C IGF2BP3 EVC2 PTPRO SRP19 PTPN12 HLA-DRB5 COL19A1 IRF9 SLC18A2 TECTB UBE3D CDK14 TYW1B FBXO9 COL16A1 MGAM CROT DOCK2 MAP4K4 NBPF14 VPS50 LPA CLASRP SEMA3D ODR4 KCTD3 DLG4 TPMT TPR XAF1 CUEDC1 CCDC141 RSBN1L ABLIM1 STEAP4 NCKAP1 PISD SIRPD WDR41 CLC PDZRN3 NUP54 PIWIL3 CYP51A1 IDE ARIH2 TDRD6 SAMD3 COL24A1 ADGRL1 MTDH IFI16 PDCD2L LRBA KASH5 TMEM255A HIP1 PVR KDM2A E2F4 PRKRIP1 TIAM2 FZD1 TBK1 ACTN1 MICU2 PKN1 SRGAP3 PTCD1 GABARAP ZZEF1 PLA2G4C CARMIL1 CRTC1 TEX47 UBQLN1 DOP1B UPK3B LIPJ NTS PON2 NCAPG COL6A2 SPEG WNT3A CCM2L EIF4H CST2 TMEM60 ROBO4 ATP6V1D SLC6A16 SEMA3E MTHFD1 RUNDC3B PPP4R4 SHANK2 LY6G6F CASP4 IRAG1 SEMA3C LRRD1 REEP5 CBLC CDS1 ATRNL1 DMTF1 SYMPK STEAP2 COX7A1 FN1 OSCP1 APOOL GTPBP10 GLUD1 ELK3 MRPL1 ATG14 SULT2A1 CALN1 VPS26C MAGI2 SLC17A4 SERINC3 SEC24A PTPRK CFL1 RASA4B PLEKHG2 ARHGEF12 BRME1

Column: 12864_2016_2749_MOESM3_ESM.xlsx-mda_cnvs-Gene_Sym
Genes (226): HGF EFHC2 SMS MAOA SYCP2 GK HCRT TFEB ATP5PF KDM6A HADHB USP9X CNDP2 CLTRN CA5B PDHA1 ERMP1 GPM6B ADAM22 FREM1 CXorf58 MPDZ CPT1A EPHA6 CSMD3 CAPN13 TAB3 FAM9C TTC39B ZRSR2 PTCRA FHOD3 RPS6KA3 SAYSD1 BIN1 CCDC167 VCX3A ATP6AP2 PCMTD1 DHRSX RUNDC3B FBXO9 MPO SKAP2 OFD1 CD99 PSIP1 SNX13 PIGN SAT1 SPATS2L PRKX FTCD NFX1 VPS29 IQGAP1 EML4 VEGFD PHEX PDLIM5 MAP7D2 COL11A2 ITGB8 PFKL GAD1 REPS2 UBR2 CSF2RA PTPRD ADARB1 SYAP1 ARHGAP6 MOSPD2 BCLAF3 PDXK TBL1X RS1 SLC30A6 JAK2 STS MTCH1 DMTF1 PRPS2 FOXN2 RBBP7 MED14 SYNJ1 STT3A DYTN LSM2 POSTN SLC25A40 ABCA13 SCML1 MBTPS2 STAMBP BCOR PCYT1B DOCK2 RP2 TASL ABCB1 MSL3 PEX6 OVCH2 FARP1 CD274 TRMT61B CCDC88A TXLNG TCF12 ASMT VARS1 ZFX MUC21 UBA1 WWC3 GLRA2 ASMTL BICRAL SPATA7 BMX SLC17A3 INPP4B PIGA FAM9B RGN SNX2 SCML2 IL1RAPL1 ARSH KDM4C C7 GPR143 DOCK3 SMPX ZC3H7B RIOK1 ECT2 MAOB IL3RA ERBIN SKIC3 PPP2R3B NHS FAM117B FRMPD4 COL18A1 UHRF2 CDK16 ACOT9 EXOC2 NDUFB11 HEXD CNKSR2 MAP3K15 PRDX4 XDH CTPS2 PPP1R18 MAPK13 ZNF76 SLC9A7 XG ESRP1 CSNK1G3 HERC2 CROT CCDC171 SH3KBP1 FAM9A POLA1 PDK3 AP1S2 RUBCN ADGRG2 RXRB USP11 BEND2 VWA3B CDKL5 TTBK2 CPA4 PPEF1 BBOF1 KRABD4 ARSL RGS12 ASB9 GRM3 DPY30 DDX3X RBM10 EIF1AX SLC26A4 ACE2 ABCB4 CASK ARSD CFAP47 EGFL6 EIF2S3 ITGA7 TPCN2 CXorf38 JADE3 ITGAV ASB11 CDK14 FMN1 PAAF1 SEMA3A CNPY3 APOO CRLF2 CLCN4 PDE1C PHKA2 DMD FUNDC1 RIF1 PIR COL5A2 VPS8 ELAPOR2 USP40

Column: 12864_2016_2749_MOESM3_ESM.xlsx-mda_cnvs-Stable_id
Genes (259): SLC30A6 ASB11 BCLAF3 SKIC3 UBA1 SNX13 CCDC171 GRM3 ATP6AP2 ASB9 HCRT BICRAL DDX3X FAM9B EGFL6 RUBCN BCOR UHRF2 ASMTL PIR AP1S2 SPATA7 TRMT61B DMD VEGFD SLC9A7 ABCB4 PPP1R18 EPHA6 POLA1 STS NDP GALNT10 PDHA1 COL11A2 MAPK13 CPNE5 PRPS2 IL1RAPL1 OTC FTCD CPT1A BBOF1 MPO RUNDC3B VWA3B RXRB SPATS2L ESRP1 TAB3 SCML2 BRD10 PTPRD SYTL5 SNX2 RBBP7 NFYA EIF1AX C2orf42 ARSD CDKL5 JADE3 USP40 ZNF713 VARS1 CEMIP PCMTD1 OFD1 CRYZL1 FRS3 USP9X GOPC RS1 ROS1 FARP1 UBR2 MSH5 PAAF1 FAM9C NDUFB11 FOXN2 VPS29 IQGAP1 RP2 GK TSPAN7 MSL3 ITGAV EXOC2 PRKX DOCK3 TXLNG GPM6B COL18A1 SRPX PTCRA ZC3H7B PI16 SCML1 STT3A LSM2 CNPY3 CROT SYCP2 DHRSX CNKSR2 ITGA7 RIOK1 APOO TASL CNDP2 FAM117B ERBIN XPO5 ACE2 FUNDC1 ZNF76 CSMD3 PDXK HGF PHKA2 TPCN2 KLC4 SYAP1 DMTF1 CSF2RA PRDX4 KRABD4 CD99 MOSPD2 SMS MAOA PDLIM5 TTBK2 RBM10 CDK14 CRLF2 SKAP2 HADHB USP11 MLANA CCDC88A ITGA1 KDM6A KDM4C SMPX SLC17A3 POSTN GPR143 SYNJ1 PPEF1 RGS12 TCF12 CLTRN ARSH EFHC2 BEND2 NHS RGN TBL1X NFX1 CPA4 SLC25A40 CASK HCCS CXorf38 STAMBP MAP7D2 GAD1 FRMPD4 ZFX RIF1 ASMT SAT1 PEX6 DYTN MUC21 COL5A2 OVCH2 ADAM22 BIN1 HERC2 PFKL PDE1C CFAP47 SLC26A4 CXorf58 TIA1 PRH1 IL3RA ACOT9 RPGR DOCK2 PSIP1 CA5B PPP2R3B CTPS2 EIF2S3 LANCL3 SAYSD1 VCX3A JAK2 TTC39B MAOB REPS2 ECT2 ELAPOR2 PRR4 DPY30 TFEB CAPN13 ARSL PIGA RPS6KA3 CUL7 CSNK1G3 ATP5PF FMN1 FAM9A ADARB1 VPS8 ABCB1 FREM1 PCYT1B ZRSR2 CCDC167 GLRA2 CD274 MED14 PDK3 CLCN4 PIGN C12orf56 MTCH1 KMT2A ARHGAP6 CDK16 WWC3 MPDZ FHOD3 BMX XDH OARD1 C7 SEMA3A ITGB8 PHEX FBXO9 ERMP1 INPP4B ADGRG2 XG MBTPS2 MAP3K15 HEXD ABCA13 EML4 CYBB SH3KBP1

Column: 12864_2016_2749_MOESM3_ESM.xlsx-mda_cnvs-HGNC_symbol; 12864_2016_2749_MOESM3_ESM.xlsx-mda_cnv_mat-hgnc_symbol
Genes (262): OARD1 CXorf38 ZC3H7B HADHB HEXD JADE3 EFHC2 ACOT9 AP1S2 CLTRN GRM3 REPS2 POLA1 FUNDC1 OTC PAAF1 CA5B RGS12 KMT2A SRPX SYNJ1 CDK14 MAP7D2 EML4 DPY30 SYAP1 CCDC171 GALNT10 C12orf56 TPCN2 MED14 RBBP7 BCLAF3 LSM2 INPP4B GLRA2 RPS6KA3 DDX3X FBXO9 NHS MAOB PIGA CCDC88A DOCK2 ATP6AP2 PRPS2 RUNDC3B PDK3 UBA1 FAM9B TTBK2 ADAM22 CRLF2 SEMA3A USP40 CTPS2 VWA3B ITGAV CSNK1G3 ATP5PF PDHA1 ARSD VARS1 SNX13 EPHA6 CNDP2 CAPN13 SYCP2 TSPAN7 BEND2 ASMTL RGN BMX FOXN2 SPATS2L CPA4 TPTE CASK ECT2 SMPX PCYT1B TASL NDP FMN1 OFD1 PDE1C JAK2 ERBIN ITGA7 RIF1 ASMT DYTN MAP3K15 EIF1AX CRYZL1 CPT1A RBM10 SLC25A40 PDLIM5 MAOA WWC3 PCMTD1 USP11 ARHGAP6 CLCN4 EGFL6 CDK16 PRH1 CFAP47 IL3RA MUC21 BRD10 SLC30A6 TAB3 UHRF2 CROT MRPS17 PHEX C2orf42 ABCB4 CUL7 DMD STS UBR2 MAPK13 ABCA13 MSH5 RXRB ASB9 IL1RAPL1 ROS1 PDXK CEMIP VEGFD STT3A CCDC167 DOCK3 PRKX SAT1 CD99 TTC39B PFKL FHOD3 ZFX SLC26A4 CNPY3 KLC4 ERMP1 GPR143 FRMPD4 ZRSR2 BBOF1 TBL1X RUBCN LANCL3 FRS3 APOO MTCH1 ITGB8 MLANA RS1 MPO VPS8 VCX3A FAM9C TRMT61B COL5A2 MSL3 SLC9A7 XDH MOSPD2 ADARB1 ESRP1 PRDX4 TCF12 ZNF76 PI16 BCOR PRICKLE4 FAM117B CSMD3 SYTL5 IQGAP1 KDM4C EIF2S3 XPO5 COL11A2 CD274 TIA1 FARP1 PEX6 RPGR FREM1 PPEF1 TXLNG PIGN C7 DMTF1 STAMBP SKAP2 HERC2 ITGA1 NFYA PRR4 SAYSD1 OVCH2 NFX1 CSF2RA BICRAL ARSH COL18A1 VPS29 MPDZ EXOC2 CDKL5 DHRSX HCRT CYBB PPP2R3B GPM6B FAM9A HGF NDUFB11 PTPRD ASB11 GAD1 SPATA7 SMS RIOK1 SCML2 PPP1R18 CPNE5 ADGRG2 ZNF713 GK HCCS ABCB1 SKIC3 ELAPOR2 PHKA2 BIN1 ACE2 SNX2 SCML1 USP9X ARSL SLC17A3 RP2 SH3KBP1 PTCRA PIR CXorf58 TFEB POSTN MBTPS2 CNKSR2 KRABD4 GOPC FTCD KDM6A PSIP1 XG

Column: 12864_2016_2749_MOESM3_ESM.xlsx-mcf7_selected-hgnc_symbol; 12864_2016_2749_MOESM3_ESM.xlsx-mcf7_sel_details_comp-HGNC_symbol
Genes (80): FKBP1A TXNDC16 RUNDC3B MTERF1 SMURF1 AP4M1 CFL1 DMTF1 SEMA3E RNF31 PRKRIP1 TPMT TMEM243 LPCAT1 PTCD1 AKAP9 CLDN12 ORC5 ADGRL1 CDC25B MRPS10 GPAM RALGAPA1 TMEM60 PDCD2L CDH23 SMC3 TRRAP PITPNA ABCB4 SRI IRF9 ADAM22 SEMA3C SLC25A40 SBDS PRELID2 ANXA3 POF1B DOCK10 SAMD15 TLK1 XPNPEP1 ABCB1 GNGT1 RUVBL2 SLC25A13 CYP51A1 RBM42 TYW1 ARPC1B HTATIP2 RDX CDS1 TMEM135 PHTF2 PIH1D1 UBE2J1 E2F4 PPIE FBXO17 ZFYVE26 PON2 EIF4H CROT PEX1 ZZEF1 BUD31 ELAPOR2 FZD1 GTPBP10 CASP4 ATP6V0E1 SEMA3A ZNHIT1 NTN1 DMAC2 RCE1 CPA6 DBF4

Column: 12864_2016_2749_MOESM3_ESM.xlsx-mda_selected-hgnc_symbol
Genes (99): RBM10 UBR2 ZNF76 CASK HCCS ABCB1 PSIP1 SEMA3A ITGA1 JADE3 MAPK13 SYAP1 HADHB APOO TIA1 RGN RIOK1 KDM4C NDUFB11 SMS SKAP2 TBL1X FUNDC1 CLCN4 NFX1 STS CDK14 PRKX SLC9A7 PRPS2 WWC3 MED14 CA5B PRDX4 RBBP7 MTCH1 USP11 EIF2S3 USP9X COL18A1 ATP5PF EML4 ASMTL MPDZ PDE1C UBA1 TAB3 NHS TFEB NFYA SH3KBP1 DHRSX UHRF2 TXLNG CRYZL1 DMTF1 RXRB KRABD4 POLA1 XPO5 VCX3A EXOC2 CD99 VARS1 MBTPS2 PIR PRICKLE4 CNPY3 ZFX RPS6KA3 JAK2 CDK16 SRPX PIGA MSL3 ITGB8 ELAPOR2 EIF1AX ACOT9 ARSL GALNT10 RUNDC3B FBXO9 ADAM22 LSM2 AP1S2 PDHA1 DDX3X CTPS2 CSF2RA CPA4 IQGAP1 CCDC167 RP2 KDM6A PPP2R3B ERMP1 SCML1 RIF1

Column: 12864_2016_2749_MOESM3_ESM.xlsx-mda_sel_details_comp-HGNC_symbol
Genes (98): ITGA1 PRPS2 USP11 NDUFB11 CRYZL1 CCDC167 FUNDC1 PDE1C MTCH1 CDK16 XPO5 FBXO9 TXLNG TIA1 SMS MPDZ ELAPOR2 VARS1 MAPK13 CD99 CTPS2 GALNT10 PSIP1 WWC3 ARSL APOO ZFX CSF2RA ERMP1 NFYA STS DHRSX ZNF76 AP1S2 USP9X MBTPS2 RPS6KA3 SYAP1 HADHB COL18A1 JADE3 RBM10 HCCS RUNDC3B DDX3X CDK14 NHS EXOC2 ADAM22 MED14 PDHA1 EIF1AX EML4 ATP5PF SRPX SLC9A7 RXRB IQGAP1 PRKX CASK RIOK1 PPP2R3B DMTF1 RIF1 UBA1 CLCN4 TAB3 SEMA3A ABCB1 CA5B CPA4 JAK2 ASMTL VCX3A KDM6A SH3KBP1 KDM4C RBBP7 EIF2S3 LSM2 NFX1 RGN PRICKLE4 SKAP2 ITGB8 POLA1 TFEB PIR CNPY3 KRABD4 MSL3 UHRF2 TBL1X ACOT9 PIGA PRDX4 UBR2 SCML1

Column: 12864_2016_2749_MOESM5_ESM.xlsx-mcf7_classA_cnv_expr-Unnamed_0
Genes (13): DDX10 KIAA1549 ZMYND10 TMEM175 CDH23 ARHGEF37 NIPAL4 ANXA8L1 BPIFB6 MROH2B INPP5A RYR2 MYO18A

Column: 12864_2016_2749_MOESM5_ESM.xlsx-mcf7_classA_cnv_expr-Unnamed_1
Genes (58): FZD1 FLRT1 AKAP9 FGFRL1 RUVBL2 DMTF1 MTERF1 BUD31 ZNF470 CDC25B OR13J1 ELAPOR2 OPLAH MRPS10 PITPNA CFL1 SEMA3E ZNHIT1 GTPBP10 HYCC1 CCDC85A SMC3 IRF9 CUL7 GNGT1 RNF31 UBE2J1 TMEM243 FBXO17 CNTNAP3B ZNF628 ABCB4 CROT SLC25A40 GAPVD1 ACVR1 TADA2B CLDN12 DBF4 TSHZ1 SRI NTN1 GPC5 SEMA3A PRELID2 RGS1 PTCD1 SEMA3C SMURF1 ADAM22 CYP51A1 XPNPEP1 ABCB1 RUNDC3B GRB14 AFP RBM42 PEX1

Column: 12864_2016_2749_MOESM5_ESM.xlsx-mcf7_classA_cnv_expr-Unnamed_2
Genes (10): ZZEF1 DMAC2 PPIE ZFYVE26 CDS1 LPCAT1 E2F4 SLC25A13 AP4M1 GPAM

Column: 12864_2016_2749_MOESM5_ESM.xlsx-mcf7_classA_cnv_expr-Unnamed_3
Genes (12): TXNDC16 HTATIP2 ALDH3A1 MCEE ZBTB4 ADGRL1 RCE1 PDCD2L TPMT PRKRIP1 L3HYPDH CPA6

Column: 12864_2016_2749_MOESM5_ESM.xlsx-mcf7_classA_cnv_expr-Unnamed_4
Genes (45): FKBP1A SKOR1 CRACD EIF4H PRAM1 ARPC1B ACTMAP SAMD15 PON2 BCAN CASP4 ANXA3 CDH23 DOCK5 SBDS PHTF2 TRRAP NEK8 STIM1 CRHR2 RDX FES ATP6V0E1 DMD PIM2 TLK1 NBEA POF1B TMEM135 BRPF3 RALGAPA1 PPM1F RCBTB1 TLL1 SLC22A6 TYW1 FBN2 ZC3H12D TMEM60 DOCK10 HAP1 PIH1D1 RCN3 B3GLCT TRIM46

Column: 12864_2016_2749_MOESM5_ESM.xlsx-mcf7_classA_cnv_expr-Unnamed_6
Genes (13): RHPN2 CHD3 COL5A3 DCP2 PCSK4 TPSD1 METTL27 MYBPC2 LAMA5 GPR153 CYP11B2 HLA-DRB5 HADHB

Column: 12864_2016_2749_MOESM5_ESM.xlsx-mcf7_classA_cnv_expr-Unnamed_7
Genes (68): WWC3 DHRSX CSF2RA USP9X APOO MED14 JADE3 TAB3 CTPS2 IQGAP1 ASMTL PRDX4 EIF2S3 KDM6A ABCA9 MSL3 AP1S2 TBL1X SYAP1 RGN MTCH1 VARS1 NCKAP5 TXLNG DLG2 PIGA EIF1AX DDX3X MAPK13 CLIP2 ARSL SH3KBP1 PRPS2 RBBP7 NHS IGSF9B ZNF441 ERMP1 BICDL1 MBTPS2 TIA1 EPHA5 ITGB8 RPS6KA3 ACOT9 USP11 EML4 SCML1 CD99 ATP5PF PDHA1 MPDZ RBM10 ZFX OR10G7 UBA1 CASK FUNDC1 PSIP1 CLCN4 PPP2R3B SLC9A7 ZNF558 POLA1 RIF1 KDM4C KRABD4 STS

Column: 12864_2016_2749_MOESM5_ESM.xlsx-mcf7_classA_cnv_expr-Unnamed_8
Genes (34): XPO5 PIR RUNDC3B JAK2 CDK14 CCDC167 ZNF76 PDE1C ABCB1 PRICKLE4 YBX2 ADAM22 LSM2 NFYA RIOK1 COL18A1 CNPY3 NFX1 SEMA3A SKAP2 VCX3A RP2 TFEB CA5B CPA4 ELAPOR2 UHRF2 DMTF1 CRYZL1 HLA-DRB5 PRKX GLB1L3 NDUFB11 CDK16

Column: 12864_2016_2749_MOESM5_ESM.xlsx-mcf7_classA_cnv_expr-Unnamed_9
Genes (10): GALNT10 UBR2 ITGB1BP1 EXOC2 HCCS SMS ITGA1 IRF5 SRPX FBXO9

Column: 12864_2016_2749_MOESM5_ESM.xlsx-mcf7_classA_cnv_expr-Unnamed_10
Genes (36): TRMT9B RXRB SLC29A4 CARD11 RABGGTA RAB11B DCHS1 MELTF CACNA1I TPSD1 TPRA1 NOTCH2 CACNA2D3 MYO7B UBAC2 GXYLT2 FBXL15 PITPNM2 AQP3 USP24 RABL2B ZCCHC2 PADI2 DPP4 TFDP1 CETP ADAMTSL4 SLC11A1 GARIN1A ZXDB SIRT5 LRRC74A WDR27 AQP7 XDH VWF

Column: 12864_2016_2749_MOESM5_ESM.xlsx-mcf7_classA_cnv_expr-Unnamed_12
Genes (162): ERBB3 IL10 MTHFR CXCL8 CFLAR CDK2 LIN28A CASP3 RTKN CYCS NEK2 ABCG2 SFN MDM2 TUBB3 NME1 GSTA1 MAP2 TGFB1 CEP43 SLC25A43 AKT1 GSTP1 CA9 CAV1 CYP1A1 CD24 PRL BAK1 E2F3 TUBB6 RAMP1 DIRAS3 CAT CSAG3 CCNA1 PPP3CA THNSL2 CDKN1B CUL3 ABCC2 TP53 PIK3CA KIF14 SIX1 TLN1 NFKB1 MELK CA12 TIMP1 RASSF1 FGF2 CLU CDKN1A CYP1B1 AMFR STAT5B ESR1 CCND1 CYP3A5 IL6 STMN1 BAX PAWR CDK1 RRM2 VEGFA RAF1 CDKN2A GFRA1 PRDX1 CASP7 BTG3 PARP1 CCN2 CTNND2 TMEM243 MED13L SP1 MAPK1 CLIP1 NR1I3 LEP ERBB2 ADD3 KIF3A SNCG ERBB4 PKD2 BCAR1 BRCA2 RPN2 PYCARD CASR CXCR5 MAP2K1 KIFC3 NR1I2 SCUBE2 ABCB1 AKR1C3 BBS4 MAPK14 FOXO3 HSP90AA1 BCL2L1 ABCC1 ABCC3 ATP2B2 FGFR4 FAM234B IL24 CCL2 CYP2C8 BECN1 LTB4R2 CXCL12 PGR XRCC3 CXCL13 CD40LG TUBB1 SIRT6 NOTCH1 STAT3 GDF3 CASP9 TXN TLR4 BCL2 CD276 MAP3K1 TUBB2A CCN1 HSPA5 ARL2 RAB6C METRN KEAP1 DIABLO AKT2 MAPT AURKA IRF9 RACK1 FOXM1 IGFBP4 MYC CARD10 UGCG HNF4A GAMT ZNF552 NINL AHR CCNB1 XRCC1 KDM4B BIRC5 NKAIN1 BRCA1 MCAM

Column: 12864_2016_2749_MOESM5_ESM.xlsx-mcf7_classA_cnv_expr_gpec_rank-Unnamed_3
Genes (97): ZMYND10 DOCK5 PPIE AKAP9 ABCB4 SEMA3E MRPS10 CPA6 ALDH3A1 RUVBL2 TLL1 DMD SMURF1 INPP5A PPM1F B3GLCT MTERF1 SMC3 GPAM ADAM22 RNF31 CYP51A1 NBEA ZNHIT1 RYR2 PRAM1 GAPVD1 MCEE ARPC1B XPNPEP1 CDS1 EIF4H TRRAP POF1B CASP4 E2F4 RCE1 TPMT FGFRL1 FBN2 HAP1 CDC25B ATP6V0E1 NEK8 PIM2 CROT CLDN12 FKBP1A GNGT1 CRHR2 ANXA3 BUD31 DBF4 CUL7 PEX1 STIM1 CFL1 TSHZ1 DDX10 PITPNA FLRT1 CDH23 GTPBP10 SEMA3C OPLAH SLC25A13 SEMA3A GPC5 KIAA1549 GRB14 DMTF1 SBDS HTATIP2 FES RDX BRPF3 RGS1 NTN1 TYW1 ADGRL1 AFP AP4M1 ZZEF1 PON2 ACVR1 FZD1 MYO18A FBXO17 DOCK10 UBE2J1 TLK1 LPCAT1 BCAN RALGAPA1 RCBTB1 SLC22A6 RCN3

Column: 12864_2016_2749_MOESM5_ESM.xlsx-gpec_top10_all_stages-Official_symbol
Genes (90): LAMA5 CDK16 ACVR1 RP2 XDH IRF5 POLA1 CDK14 NOTCH2 CPA6 SMC3 VWF LPCAT1 GRB14 SH3KBP1 DCP2 EXOC2 ADGRL1 INPP5A ZZEF1 RIOK1 UBR2 RXRB BCAN PPIE KDM4C FBXO9 PRDX4 CHD3 ITGB1BP1 PIGA DDX10 MCEE NTN1 CDS1 GPR153 CFL1 TFEB TPSD1 ITGA1 CASP4 JAK2 RDX SRPX PRKX DMD HCCS GPAM MYBPC2 RUVBL2 KIAA1549 ALDH3A1 NFYA CYP51A1 SIRT5 IQGAP1 PCSK4 CARD11 DMTF1 RPS6KA3 TLK1 MAPK13 HTATIP2 CDC25B HADHB TFDP1 PIM2 TPMT E2F4 PEX1 RYR2 FES SLC11A1 SLC25A13 RAB11B CASK CDH23 ABCB4 MYO18A ZMYND10 GALNT10 CYP11B2 COL5A3 MED14 AP4M1 DPP4 CA5B FKBP1A RCE1 TRRAP
